Paper: PMC5760624
Gene lists read by software from the paper's tables and supplementary files (Rummagene). Names were converted to human gene symbols, whatever the organism studied; row order is not kept.

Column: 41467_2017_Article_2651.nxml--Name
Caption: HCT116 cells were treated with either 5 µM MS**2**  Primers used in ChIP-qPCRup PUMAADAD1CLDN7p21PUMAChr1 SATChr4 SATSAT1SAT2NBL2
Genes (6): ADAD1 CLDN7 SAT1 TCEAL1 SAT2 BBC3
